Paper: PMC4419158
Gene lists read by software from the paper's tables and supplementary files (Rummagene). Names were converted to human gene symbols, whatever the organism studied; row order is not kept.

Column: 11306_2014_721_MOESM1_ESM.xlsx-Table_S12-Table_S12_Mapping_between_DABG_calls_and_model_gene_ID
Caption: File S1. Supplementary material 1 (XLSX 915 kb)
Genes (1267): MTHFD1L ETFDH RDH16 GAA SLC24A1 GCNT1 SLC5A5 EXTL3 SLC24A2 OAT PC SLC2A12 EBP AMY2B LDHD HK3 AK5 ALDH1A1 MAN1A2 AHCYL2 TM7SF2 GNMT PIGO CPT2 CYP2C9 SLC5A8 CPT1A UCK2 PDE7B ACSL5 UGP2 PLPP3 AGMAT SGSH UGDH PSAT1 PGS1 H6PD PDE9A AMPD1 CYP11A1 CPS1 CA4 ARG2 CHDH SLC17A3 PDE7A VNN1 TPK1 NNMT CYP8B1 FADS2 ALG5 TPH1 KYAT1 SETDB1 CAT ASPA PTS UQCRB SLC43A2 ABCB11 NUDT9 PTGES2 HS3ST2 HAGHL CA14 PLCG2 NT5M HSD3B2 CYP19A1 GALNS HAL STS NAGS FCSK ME3 SLC8A3 PDE5A SLC4A10 SLC35A3 MCEE UROD PDE6B SLC25A26 AGPAT2 ITPKC DLST IDH3B CTH NT5C1B B3GNT6 ATP6V0A1 DPAGT1 NEU2 COXFA4 PLA2G5 PIK3C3 SLC24A4 SLC7A10 SLC6A12 CYP2C19 PNLIP MOXD1 DGKE SLC2A2 ADHFE1 RDH14 GALK2 PDE6D TREH DCK HAS2 BDH1 GALNT2 ACADSB GRHPR SLC7A1 CROT SLC26A7 ABCB4 PIGB ELOVL4 MVD MGAT2 APRT SLC38A2 SLC43A1 TK1 SCLY PDHA2 CEPT1 IDS SLC6A14 SULT2A1 DDO DHCR24 SLC1A2 NUDT5 G6PC2 CDS1 AOC2 NDUFC1 SAT2 SLCO4A1 PNPLA4 PTGES OTC GLRX ADH6 SHMT1 CA7 PHGDH ABCC5 SLC25A13 PDE1C ITPKA NAGA CTPS2 SLC2A10 PIGQ FPGT SLC22A2 PLCB2 LDHA GCDH NME6 SLC17A8 SLCO3A1 MMUT TMLHE SLC9A2 AGPAT5 SLC26A9 DCXR STARD3 PDE4B SLC4A4 SLC17A7 SLC2A4 ADCY1 SLC27A5 ATP6V0D2 GMDS G6PC3 MMAA RHAG ANPEP ALDH3B1 GSR ALDH3A1 GUK1 FPGS DAO SLC13A3 ALOX12B GBA3 AGPAT1 PGAP1 ADA MPI PTGS2 NDUFS7 SLC1A5 PDE6C RBKS NMRK1 SPCS3 SLC28A2 GPI SLC25A3 EXT2 ACOX3 INPP5E AOC3 ACAD9 MTAP HMGCS1 CYP27A1 FOLR1 ACACA NOS1 PDHA1 GPX1 NME4 CYP1B1 PGLS SLC10A1 ACADS PIGS COX6B1 QPRT DGKD RDH11 PDE3B SLC2A5 GALK1 AGXT GALNT4 CPT1B AKR1D1 IPMK GDA B3GAT3 TYRP1 CHST1 B3GALT4 CKB HK1 XYLT2 C1GALT1 GAD1 MGST3 MAN1A1 GUCY1B1 ATP1A4 UGT2B17 HS3ST4 ADCY9 ODC1 NDUFB10 DOLPP1 PLA2G6 GFPT1 TDO2 PHOSPHO1 ALDOA CANT1 ATP6V0B MGAM PIK3CA PTEN SLC25A22 SLC13A5 CYP4F2 SOAT1 GMPR2 DPYSL2 FAH SLC20A1 PIGK SLC6A2 MAN2A2 CHST13 SLC16A8 CA5B HPRT1 ALDH3B2 AOX1 SLC6A11 SEPHS1 HSD11B1 SLC9A1 HEXB CLYBL ACAT1 EXT1 PGK2 DDC B3GNT4 SLC1A3 NDUFA2 CA5A SLC18A3 CMAS UGT2B28 PDHB GAMT ADCY8 UQCRC2 GALNT8 FDFT1 NDUFA3 GLRX2 COX7B2 HCST SPTLC2 RENBP TBXAS1 LRAT ALPI GALT EPX DEGS1 DHCR7 PLD1 ENTPD1 IDUA AMD1 LPL PLCE1 GFUS UPB1 ABCC4 VNN2 TCIRG1 UCP3 QTGAL AGA NDST4 NDUFB5 SLC25A1 HS6ST2 BCAT1 PYCR3 PGM1 IDH3A NOS3 PPOX SULT2B1 UCK1 SLCO1B1 TST PIK3R2 PRODH PYGM PRODH2 CBR1 SLC1A4 LCT DGKZ ADCY4 ARSB B4GALT3 RDH10 NDUFB3 PNLIPRP2 SYNJ1 CYP7B1 IDI1 MDH1B ASRGL1 ATP1A3 MGAT4B MANSC1 OXCT1 CHPT1 SLC25A12 ATP4A CYP4F12 SUCLA2 CHST3 DMGDH HS3ST3A1 ALDH5A1 AGPAT4 MGAT3 PGK1 EXTL1 ETNPPL SLC7A6 NDUFA7 ADSS2 KMT2C ADH1A GLO1 ECI1 NMNAT2 SLCO1C1 DAD1 SLC27A1 BBOX1 NDUFV3 GALC CA3 EHMT1 AHCYL1 HAO1 HMGCLL1 NDUFA1 FOLR3 PPA2 CTPS1 OPLAH AKR1A1 TUSC3 CYP3A4 SLC2A7 SLC19A2 NEU4 DGKH SGPL1 ECHDC2 SLC34A2 DPM2 A4GALT TPI1 SLC26A11 SLC4A1 ADH1C SLC7A7 UXS1 INPP5A SLC2A3 OCRL NNT RPIA SLC29A1 GNE SLC24A3 PDE4A NDST2 PIK3C2G HMOX2 PIGN ETFA ACO2 CYP2A13 AICDA PIK3CB GALNT15 GLA SLC7A3 SLC18A2 SPCS1 MGAT5 COX5B PANK4 GBA1 ACP1 SLC4A8 GALNT7 SLC14A1 GALNT5 SLC35A1 ADCY3 CYP2C18 ACAD10 MAN2B1 ENTPD3 NEU1 SLC1A1 PIGF CYP1A2 CDS2 MCCC2 AGXT2 PIK3C2B SLC12A1 SMPD3 HS3ST3B1 HMGCL FUCA2 GSTM1 SUV39H1 ACACB HSD17B2 SLC25A15 ENPP3 COX6B2 PLA2G2F NDST3 SLC25A19 ALDH18A1 SEPHS2 SDHD HMGCR GPT2 MOGAT1 COQ2 ATP1A1 SLC25A18 SLC2A11 CYP27B1 BTD B3GAT1 ETNK2 SOD2 ATP6V0A4 PLCZ1 MTHFS INPP4B PFKFB2 GSTZ1 RFK SLC2A8 ADH5 RDH8 PLA2G12A NME7 PIK3C2A NPR2 SLC1A7 NT5C2 SLC10A2 BLVRA GLDC NT5E COX7B PDE6H SLC35C1 SRD5A2 TGDS SLC22A3 GATM HS6ST3 MGLL UQCRC1 GALNT14 PIGC AKR1B1 GAD2 PCK1 AMPD2 GMPPA INPP5B GCNT3 SLC4A9 RPE PCCA PAICS B3GNT3 ALOX5 DGKG PIP5K1C SLC2A13 PLA2G1B ATP8A1 SLC3A1 NDUFA5 PIK3R3 FADS1 ASL ADH4 NME3 PIGA GCNT2 GLUL MAT2B ACHE ATP1B4 PPAT NMNAT1 BHMT2 PANK1 PAPSS2 PRDX2 PNMT ENO3 ALG1 CH25H NDUFA9 NUDT2 TPO ADCY7 SLC25A4 TYR HMOX1 SCP2 ALG8 GMPR FH SDHB G6PC1 AGPS CYP39A1 PAFAH1B3 MAN1C1 NAGK ALPP ALDH1B1 ACOX2 MAN1B1 RRM2 MGAT1 AQP8 PRPS2 OGDH CYP3A7 ATP1B2 TK2 INPP4A HPD AUH SLC6A7 SLC16A2 AKR1C1 CHST2 ENTPD2 HDC SLC9A5 CHST11 SLC13A2 TAT INPP1 SLC35D2 CHST6 AMT TXNRD2 SLC32A1 B4GALT5 MDH2 NDUFS6 NDUFS2 SLC26A2 PIGL GLB1 GNPNAT1 CYP2A6 IMPDH2 ST3GAL3 SLC36A1 GGH ADK B4GALT7 PDXK UAP1L1 GPAT4 GUCY1A2 B3GALT6 LDHAL6A GALNT10 NDUFV1 SLC25A11 PCK2 PRPS1 GOT1 SUV39H2 PDE1A GPD2 PFKL ATP10A ETFB NDUFAB1 ACAD8 ACLY PFKP SLC6A6 SLC38A1 SARDH GALNT13 GSS MTHFR AGL PFKFB1 HK2 SLC29A2 SLC28A3 PIPOX SLC23A1 ALDH6A1 GPAA1 LALBA SLC12A7 B3GAT2 SOD3 PCCB CHIA KMO SLC2A9 MCCC1 NDUFB9 PIKFYVE ASAH1 PAPSS1 NADSYN1 SLC15A2 TPH2 CPT1C AMACR GPD1 PDE8A UCP1 CERT1 GPX4 ALPG ASNS CPOX GALNT1 QDPR CYP11B2 BLVRB ADH7 PCYT1A B3GNT7 HSD11B2 LTA4H TXNRD1 CYP17A1 ALG3 SLC6A13 SLC6A5 MAT1A HMGCS2 PLA2G7 SDHA SLC22A1 PFKFB3 GGT1 BAAT SLC12A3 CRAT HADHB SLC25A16 ENTPD6 CHPF2 PDE2A PGM2 PAH TYMS ESD SLC17A1 BHMT LSS COMT NDUFA6 PIGM GLUD2 CNDP1 SC5D SULT1E1 SLC38A4 IMPA1 CHST7 GPX6 SLC12A6 DPM1 ARSA BCAT2 SOD1 FTCD CYP51A1 HS3ST1 P4HA1 MGST2 SPR ATP2B1 CHST12 PMM1 ALG2 SLC17A2 SYNJ2 UGCG PLPP1 CYP3A5 GMPS DCT ALDH2 AHCY SLC5A3 ALDOC GALNT12 PDE4D ECHS1 SPTLC1 GNPDA2 CYP2C8 PLA2G2E MAT2A PLD2 UGT2B7 GUCY2C SLC5A1 PDE8B HAS1 SLC9A7 PDE3A HIBADH CHST4 PYGB NDUFB1 ME1 SLC14A2 CYP4F3 DHODH GYS1 RHBG SLC25A2 MTR PMM2 FUT3 GALNT9 PLCXD2 XYLT1 CDIPT CDO1 ARG1 PMVK LGALS13 NSDHL HIBCH GART FASN ST6GALNAC5 SLC37A4 CHSY1 ALOX15 CYP46A1 PDE6G PLA2G3 CYP21A2 NDUFB8 ABCC3 SLC19A3 HEXA PISD SLC17A4 DNMT3A PLCL1 PGP PTGDS CA2 ALAS1 AK7 PSPH NDUFS5 CHPF ALPL FUCA1 SDHC TKT COX6C PPCS AMPD3 CA1 DNMT1 NPR1 GGPS1 NT5C3A ENO1 GYS2 MOGS PTGR3 NDUFS8 SRM ITPA SLC25A10 CYP1A1 PFKM CYC1 CYP11B1 RDH13 SLC17A6 PAFAH1B2 UST NDUFA11 PGM3 MVK PIGV ALDH1A3 SLC12A5 CYBRD1 NDUFC2 LIPF SULT1A2 SQLE IREB2 SLC16A10 DPYS PFKFB4 GALE DUOX1 COX7A1 DUOX2 RDH5 TXNRD3 GCH1 ADSS1 SLC35B2 INMT ACYP1 IVD PRDX1 UPP1 XDH GALNT11 GLUD1 FECH PKLR ENPP2 LIPC SLC27A2 GOT2 CYP3A43 PLA2G2D LDHC SLC1A6 GK2 SLC16A1 ATP6V0D1 SLC9A8 SGPP1 SLC5A11 IDH2 ALDH1A2 DCTD PDHX NDUFA10 GLCE SLC22A4 ATP2B4 FBP1 SLC35A2 EXTL2 DLD PTDSS2 SLC29A3 ITPKB THNSL1 MLYCD UPP2 PIK3R1 ACSL6 SLC7A8 MGAT4A SHMT2 ALG10 GUCY2F GALNT3 NDUFB6 PNLIPRP1 HSD3B1 CBS AKR7A2 PDE4C ACY1 PRPS1L1 SLC9A3 ACADM SLC26A1 FBP2 HAAO PLA2G2A PAFAH2 SLC12A4 ACSL1 ALDH7A1 CKM PIP5K1B ATP1B1 NDUFA8 ATP2B2 COX4I1 SLC6A8 SLC4A5 PIP5K1A SLC26A6 EHHADH ACYP2 PTGS1 SLC8A1 MAOB DGKA MTHFD2 ACSL4 SLC6A4 UMPS SPHK2 MPO MPST RDH12 SUCLG2 NME1 PANK3 GNPAT SLC12A2 ISYNA1 GCK NDUFB2 BCKDHB DGKQ NDUFS1 UGT2B4 ALDH9A1 SUCLG1 PLCD1 HSD17B1 PLOD3 ATP6V0A2 PTDSS1 COX5A DOT1L AK3 PANK2 SUOX GALNT6 ACO1 GK SLC4A7 PCYT1B HS3ST5 SLC27A3 LTC4S B4GALT2 SLC5A12 NDUFS4 SLC27A4 COQ3 MANBA HAGH ADH1B SRD5A1 AADAT ALAS2 COX4I2 COMTD1 NANS GUSB SLC28A1 ACSL3 ME2 UQCRFS1 PTGIS CA13 SLC6A1 ADSL CERK DUT ACY3 PDXP INPP5D SLC38A5 SULT1A1 ALDOB ALOX15B HSD3B7 PHYH FUT9 PLCB3 B3GNT5 SLC25A21 MOGAT2 SLC2A14 DGUOK COQ6 SLC33A1 CSAD HNMT SETDB2 ABCC1 CES2 CA12 SLCO2A1 PIGH ALG6 DDOST SLC34A1 UQCR11 NAGLU AACS AASS IDH3G LDHB DPYSL3 PLCD3 PRDX3 DGKB SLC5A10 AK2 HADHA PYGL ADCY5 ATIC COX6A2 SLC17A5 CD38 PEMT GUCY2D SLC25A14 DLAT ACAT2 IDH1 SLC7A2 CA9 NDUFB7 CYP2F1 CYP2E1 PLPP2 PLOD2 HAS3 ATP1A2 PLCD4 GNS PDE6A SLC13A4 P4HA2 PLCG1 INPPL1 DGKI BPGM PIGX ECH1 SLC5A7 ALDH3A2 HAO2 IDI2 ATP2B3 DGAT2 TKTL1 SLC35D1 SLC23A2 SLC2A1 GBE1 LIPG CHAT RPN1 NDUFS3 PIGW CS GPX3 UCP2 HLCS PLA2G10 CDA AKR1C4 GFPT2 HMBS NME2 PYCR2 PPCDC PIK3CG SLC25A20 ALAD TH RRM1 COX8C MAOA IMPDH1 DNMT3B KYNU SLC3A2 DBT SLC18A1 PFAS SDS SLCO2B1 SLC7A11 FUT1 SI MTHFD1 ACP2 CLC DBH SLCO1B3 NT5C SLC5A2 PGAM2 GCLM GUCY1A1 ATP4B DPM3 SLC6A3 SLC26A3 CYP24A1 PDE11A SLC7A5 PDE10A ENO2 NMNAT3 CYP7A1 ADCY2 TALDO1 ENTPD5 MAN2C1 ACOX1 CYP4F8 MSMO1 ALOX12 XYLB GPX2 SORD ENPP1 PLCB1 GCLC GYG2 IMPA2 PIGT SLC26A4 AGPAT3 HSD17B3 ACMSD COQ7 SLC35B4 CHIT1 AK1 SLC4A3 G6PD UAP1 SLC20A2 B4GALT1 SLC7A9 SLC38A3 NDST1 SLC4A2 SLC19A1 SLC22A5 COX7A2L PGD HSD17B4 RPN2 PIK3CD FUT8 SLC13A1 SLC16A3 PLCB4 LCAT LDHAL6B ATP1B3 PKM SLC6A9 MTMR3 BPNT1 GCAT KHK HSD17B8 SLCO1A2 PLA2G4A MDH1 A4GNT PLPBP B3GALT5 SLC26A8 UROS PDE1B GMPPB SCD PNPO GLS CKMT2 AQP9 COX7A2 MAN2A1 HS2ST1 THTPA FDPS ADCY6 ALG12

Column: 11306_2014_721_MOESM1_ESM.xlsx-Table_S13-Table_S13A_Differentially_expressed_Recon_1_genes_Genes_significantly_lower_expressed_in_CCRF-CEM_compared_to_Molt-4_cells_down-regulated
Caption: File S1. Supplementary material 1 (XLSX 915 kb)
Genes (16): OAT PFKM GUCY1A1 ALDOC GALNT11 CBS GUCY1B1 SLC7A11 PTEN GPT2 GSTM1 PC GCNT4 MAT1A PDE10A ABCA1

Column: 11306_2014_721_MOESM1_ESM.xlsx-Table_S13-Table_S13B_Differentially_expressed_Recon_1_genes_Genes_significantly_higher_expressed_in_CCRF-CEM_compared_to_Molt-4_cells_up-regulated
Caption: File S1. Supplementary material 1 (XLSX 915 kb)
Genes (57): ST6GALNAC3 ETFA AGPAT3 SMPD3 GALC PYGL SLC18A2 PKM GPD2 SH3BP1 SLC38A5 XYLT1 ACSL5 PLCB1 ENGASE INPP1 HS3ST4 FAH PDE6G PTGR3 GYG1 GPX1 ALDH9A1 TCIRG1 MCCC2 PLCH1 ELOVL4 GALNT6 CPT1A SULT1A1 COXFA4 AKR7A2 UCK2 SLCO3A1 SULT1A2 DLAT C1GALT1 AGPAT2 STS ALDH1B1 GALNT10 CTPS2 G6PC3 FDPS HCST GYG2 ACOT2 PDE3B SLC25A13 PCCA ST3GAL1 ISYNA1 SLC2A13 GBE1 DPM2 AKR1C4 TST

Column: 11306_2014_721_MOESM1_ESM.xlsx-Table_S14-Table_S14_Alternative_splicing_events_between_cell_lines_where_MOLT4_was_the_control_and_CCRF-CEM_the_experimental_sample; 11306_2014_721_MOESM1_ESM.xlsx-Table_S14-Unnamed_3; 11306_2014_721_MOESM1_ESM.xlsx-Table_S14-Unnamed_4
Caption: File S1. Supplementary material 1 (XLSX 915 kb)
Genes (90): ECI1 NNT RBKS PFKL SLC8A1 GALNT10 DLAT SLC37A4 PLCH2 DGKG HSD17B4 SAT2 HEXB B4GALT3 GART GALNT6 SLC12A1 PDXK PIK3R1 PLCG1 CYP4F2 SLC2A14 HIBCH IMPA2 SAT1 AGPS GPAA1 ETFA CHST2 ST3GAL1 PIGN PNP PFKM ENGASE INPP1 CRLS1 AKR1C1 G6PD SRD5A1 HMOX2 ME3 AK4 MVD NT5M HS3ST2 PDE4A SLC4A4 SLC4A8 CYC1 NSF PTGR3 FAH ALDH1A2 FADS2 GRHPR SGMS1 MTHFS ABCA2 SLC38A5 SARDH PC ACOT2 PGK1 MAT1A GALNT1 NDST1 PLOD3 SLC36A1 COXFA4 ST6GALNAC6 UAP1L1 SLC3A2 ARSB G6PC3 UAP1 TST MGST2 NDUFC1 HK1 UCK2 PYGL AK3 MTAP CYP46A1 DOT1L SLC25A15 TBXAS1 FDPS AGPAT2 STS
